Paper: PMC5699970
Gene lists read by software from the paper's tables and supplementary files (Rummagene). Names were converted to human gene symbols, whatever the organism studied; row order is not kept.

Column: v1.xml-Table_1-Closest_gene_name
Genes (25): TREM2, CASS4, CR1, BIN1, TRIP4, ABCA7, TREML2, PLCG2, APP, CLU, AKAP9, INPP5D, SORL1, CD33, CELF1, APOE, EPHA1, ADAM10, PLD3, ABI3, NME8, MS4A6A, DSG2, ECHDC3, CD2AP
